Paper: PMC10332600
Source: Rummagene, which extracts columns of genes from supplementary tables. Genes are given as human symbols even where the study used another organism, and not in the table's order.

Column: pone.0288403.pdf-2-Gene_name
Genes (46): HEXB AFMID PLXNC1 SLC2A11 TMUB2 COX7A1 PTK2 POFUT2 PRMT2 MAPK8 ESAM VLDLR RPL38 ADGRG1 DAPK1 NOX4 BUD31 PDE4DIP ENTPD1 TIMM21 ASAH2B PLEKHB2 UGT8 SERPINA1 CRYZL1 METTL13 GPN1 CRB3 CIMAP1B KIF21A SLC25A43 PHPT1 MYO9B CD44 COL1A1 ZNF677 HDLBP MAP2K6 UTY ZNF783 ZNF512 PIP4K2C LRR1 EPB41 CRB2 MPRIP
